Paper: PMC9302260
Source: Rummagene, which extracts columns of genes from supplementary tables. Genes are given as human symbols even where the study used another organism, and not in the table's order.

Column: medi-101-e29879.nxml--Unnamed_1
Caption: obtained from the GWAS summary performed by the GIS consortium,[9] which combined data from **1**  Association estimates for SNPs associated with biomarkers of iron status at genome-wide significance identified from the Genetics of Iron Status Consortium GWAS meta-analysisGeneHFETMPRSS6TFTFR2AC013439.4TEX14ABONAT2FADS2TFRCARNTL
Genes (10): ABO BMAL1 FADS2 HFE NAT2 TEX14 TF TFR2 TFRC TMPRSS6
